Paper: PMC7131892 (part 61 of 222)
Gene lists read by software from the paper's tables and supplementary files (Rummagene). Names were converted to human gene symbols, whatever the organism studied; row order is not kept.

Column: NIHMS1554664-supplement-Sup_DataSet_5.xlsx-GO_MS-Unnamed_237
Caption: top of the list by performing an incremental enrichment analysis (Methods, see Supplementary Data 4–**5**)  Supplementary Data 5 Gene ontologies of brain disorder risk genes based on cMAGMA
Genes (18): ABI1, ADAM10, BCL2L2, CPAP, EGF, FANCM, GJB2, LMTK2, LSM1, MAP1LC3B, PLAA, PLRG1, RIPK1, SMARCC2, STRBP, SYK, TRAF3, WNT4

Column: NIHMS1554664-supplement-Sup_DataSet_5.xlsx-GO_MS-Unnamed_238
Caption: top of the list by performing an incremental enrichment analysis (Methods, see Supplementary Data 4–**5**)  Supplementary Data 5 Gene ontologies of brain disorder risk genes based on cMAGMA
Genes (18): ACTR2, DLC1, DST, EML5, FOXJ1, LMX1B, MYSM1, NANOS2, PIM1, PPIH, PRDX3, PRKACG, RHOT2, RNF185, RPLP2, SORL1, TOP2A, VPS33A

Column: NIHMS1554664-supplement-Sup_DataSet_5.xlsx-GO_MS-Unnamed_239
Caption: top of the list by performing an incremental enrichment analysis (Methods, see Supplementary Data 4–**5**)  Supplementary Data 5 Gene ontologies of brain disorder risk genes based on cMAGMA
Genes (17): ABRAXAS2, CA3, CLP1, DENR, DNAJC13, E2F7, GAMT, HNRNPA0, ITGAV, NDUFB10, PRICKLE1, RARA, STK32C, TAF8, TUBA3E, XRCC2, ZNF281

Column: NIHMS1554664-supplement-Sup_DataSet_5.xlsx-GO_MS-Unnamed_240
Caption: top of the list by performing an incremental enrichment analysis (Methods, see Supplementary Data 4–**5**)  Supplementary Data 5 Gene ontologies of brain disorder risk genes based on cMAGMA
Genes (18): ATF3, CEP295, CUL4A, HAUS1, HTRA1, IGF1R, ILK, LLGL1, MMP13, NECTIN2, NPEPPS, PDP1, PRPF8, RGPD4, RPS27, TMOD3, TTPA, USP8

Column: NIHMS1554664-supplement-Sup_DataSet_5.xlsx-GO_MS-Unnamed_241
Caption: top of the list by performing an incremental enrichment analysis (Methods, see Supplementary Data 4–**5**)  Supplementary Data 5 Gene ontologies of brain disorder risk genes based on cMAGMA
Genes (18): AFG3L2, ARHGAP24, CEP57, DDX23, FBP1, FURIN, GCH1, JAKMIP1, MAPK7, MAS1, PIWIL2, RTF1, SPINT1, SPPL2A, SULF1, TFB2M, USP3, ZC3H12D

Column: NIHMS1554664-supplement-Sup_DataSet_5.xlsx-GO_MS-Unnamed_242
Caption: top of the list by performing an incremental enrichment analysis (Methods, see Supplementary Data 4–**5**)  Supplementary Data 5 Gene ontologies of brain disorder risk genes based on cMAGMA
Genes (17): ACSBG2, ARRB2, CYP19A1, ERN1, HDGFL3, INPPL1, KATNB1, NEUROD1, PML, PRKCB, RAD54B, RAF1, RASSF3, RSRC1, RTF1, SCARB2, SGPL1

Column: NIHMS1554664-supplement-Sup_DataSet_5.xlsx-GO_MS-Unnamed_243
Caption: top of the list by performing an incremental enrichment analysis (Methods, see Supplementary Data 4–**5**)  Supplementary Data 5 Gene ontologies of brain disorder risk genes based on cMAGMA
Genes (18): ADAM10, DET1, EME2, FRS2, HNRNPU, MAP1LC3B, NDEL1, PBXIP1, PLK1, RBP4, SART1, SHROOM3, SYNE1, TP53, TRIM5, TSC1, VPS33A, ZHX2

Column: NIHMS1554664-supplement-Sup_DataSet_5.xlsx-GO_MS-Unnamed_244
Caption: top of the list by performing an incremental enrichment analysis (Methods, see Supplementary Data 4–**5**)  Supplementary Data 5 Gene ontologies of brain disorder risk genes based on cMAGMA
Genes (18): ATP23, CCDC182, COPS3, CSTF3, DEFB118, ELF3, EXOSC4, IFT172, KIF2B, KIF7, MSTN, NEIL2, NUP62, PARVG, PIP4P1, TRIM22, VPS37B, WDR45B

Column: NIHMS1554664-supplement-Sup_DataSet_5.xlsx-GO_MS-Unnamed_245
Caption: top of the list by performing an incremental enrichment analysis (Methods, see Supplementary Data 4–**5**)  Supplementary Data 5 Gene ontologies of brain disorder risk genes based on cMAGMA
Genes (18): CCSAP, CHRNA1, CSTF2T, FEV, GID4, KIF20B, MAP4K2, NKX3-1, PIANP, PLK1, PMAIP1, PPP1R36, RAB15, SAMD4B, SYCE3, TBC1D14, TOP2A, WDR45B

Column: NIHMS1554664-supplement-Sup_DataSet_5.xlsx-GO_MS-Unnamed_246
Caption: top of the list by performing an incremental enrichment analysis (Methods, see Supplementary Data 4–**5**)  Supplementary Data 5 Gene ontologies of brain disorder risk genes based on cMAGMA
Genes (18): CASP9, CATSPERZ, EDC3, GIT2, IGF2, MYO1A, PBK, PML, POLR2L, RARA, RBP4, RYBP, SEMA7A, SH3GL1, SIRT3, SKA1, TOM1L1, ZFYVE1

Column: NIHMS1554664-supplement-Sup_DataSet_5.xlsx-GO_MS-Unnamed_247
Caption: top of the list by performing an incremental enrichment analysis (Methods, see Supplementary Data 4–**5**)  Supplementary Data 5 Gene ontologies of brain disorder risk genes based on cMAGMA
Genes (18): AKT1, ARRB2, CAPN10, CSNK1G1, FGF2, FSHB, GRAMD2B, HEYL, HNRNPA0, IQGAP1, KIF4B, MAP1A, MEIOC, PRAM1, RRM1, SCAMP2, SHROOM3, SPRED1

Column: NIHMS1554664-supplement-Sup_DataSet_5.xlsx-GO_MS-Unnamed_248
Caption: top of the list by performing an incremental enrichment analysis (Methods, see Supplementary Data 4–**5**)  Supplementary Data 5 Gene ontologies of brain disorder risk genes based on cMAGMA
Genes (18): ANAPC11, BTBD18, BUB1, CCNB1, FURIN, GEMIN4, HAND2, KLHL26, LLPH, MAPRE2, NPM1, PEX14, PPP1R14D, SAE1, SEC24B, SNRPA1, SPAG17, TGFB1I1

Column: NIHMS1554664-supplement-Sup_DataSet_5.xlsx-GO_MS-Unnamed_249
Caption: top of the list by performing an incremental enrichment analysis (Methods, see Supplementary Data 4–**5**)  Supplementary Data 5 Gene ontologies of brain disorder risk genes based on cMAGMA
Genes (18): ARK2C, AXL, BTRC, DUSP6, GOLGA2, KIF2C, KIFC3, MAP3K2, MAPK8IP3, MEX3D, PDXP, PTPN22, PUF60, SAXO1, SH3GL3, SPATA6, TBX20, TIMM29

Column: NIHMS1554664-supplement-Sup_DataSet_5.xlsx-GO_MS-Unnamed_250
Caption: top of the list by performing an incremental enrichment analysis (Methods, see Supplementary Data 4–**5**)  Supplementary Data 5 Gene ontologies of brain disorder risk genes based on cMAGMA
Genes (18): CCT6B, CDH13, FBXO15, KIF5A, LRP4, MARF1, MCL1, MRPL24, MYO5B, POLR2A, PRICKLE1, RAD21L1, RPS17, SAP30L, SIK2, SPINT2, TARBP2, TOM1L1

Column: NIHMS1554664-supplement-Sup_DataSet_5.xlsx-GO_MS-Unnamed_251
Caption: top of the list by performing an incremental enrichment analysis (Methods, see Supplementary Data 4–**5**)  Supplementary Data 5 Gene ontologies of brain disorder risk genes based on cMAGMA
Genes (17): ACVRL1, CDK1, CELA1, CHP2, CTNNB1, CTSK, FAM161B, FIGNL1, MVB12A, RNF138, RPL35A, RPS2, SNRPE, SOX17, STIM1, TERB1, VPS53

Column: NIHMS1554664-supplement-Sup_DataSet_5.xlsx-GO_MS-Unnamed_252
Caption: top of the list by performing an incremental enrichment analysis (Methods, see Supplementary Data 4–**5**)  Supplementary Data 5 Gene ontologies of brain disorder risk genes based on cMAGMA
Genes (16): AKAP13, AKT1, APC, BRCA2, CLTC, CNOT10, DDX41, KIFC2, MED30, MRPL9, PINX1, PRMT7, SF1, SMAD3, TP53BP2, WHAMM

Column: NIHMS1554664-supplement-Sup_DataSet_5.xlsx-GO_MS-Unnamed_253
Caption: top of the list by performing an incremental enrichment analysis (Methods, see Supplementary Data 4–**5**)  Supplementary Data 5 Gene ontologies of brain disorder risk genes based on cMAGMA
Genes (18): ATP1A4, CBLC, CCDC88B, CCT8, CUL4A, DUOX2, DYRK3, HDHD2, INS, JTB, MAP3K7, NFIL3, PPM1D, RBPJ, RMC1, SF3A3, TBCD, TENT5C

Column: NIHMS1554664-supplement-Sup_DataSet_5.xlsx-GO_MS-Unnamed_254
Caption: top of the list by performing an incremental enrichment analysis (Methods, see Supplementary Data 4–**5**)  Supplementary Data 5 Gene ontologies of brain disorder risk genes based on cMAGMA
Genes (18): AGAP2, BNIP2, CHMP1B, EIF2D, GRB7, HAX1, HOOK3, ING2, NPC1, NTRK3, PKP3, PPP1R14A, PRKCE, RPL11, SNRNP35, TESMIN, TIAM1, ZHX1

Column: NIHMS1554664-supplement-Sup_DataSet_5.xlsx-GO_MS-Unnamed_255
Caption: top of the list by performing an incremental enrichment analysis (Methods, see Supplementary Data 4–**5**)  Supplementary Data 5 Gene ontologies of brain disorder risk genes based on cMAGMA
Genes (17): ADAM15, CDC42BPG, ERBB2, FEM1B, GTF2A1, IQGAP1, KIF5C, MICAL1, PARP1, PRPF39, PSMA5, RADIL, RNF17, TPM1, WDR81, WTIP, ZFP36L1

Column: NIHMS1554664-supplement-Sup_DataSet_5.xlsx-GO_MS-Unnamed_256
Caption: top of the list by performing an incremental enrichment analysis (Methods, see Supplementary Data 4–**5**)  Supplementary Data 5 Gene ontologies of brain disorder risk genes based on cMAGMA
Genes (16): CCNA1, EIF2AK3, HSPD1, MVB12A, NKD1, NSD1, NT5DC2, RBM11, REEP4, ROR2, RPS11, SNAPIN, TRIM63, USP21, USP37, YTHDF3

Column: NIHMS1554664-supplement-Sup_DataSet_5.xlsx-GO_MS-Unnamed_257
Caption: top of the list by performing an incremental enrichment analysis (Methods, see Supplementary Data 4–**5**)  Supplementary Data 5 Gene ontologies of brain disorder risk genes based on cMAGMA
Genes (17): AFG3L2, ANKRD2, ATG3, COPS3, DNAH3, DTL, HAX1, MTCL1, NPNT, RNPC3, RPL13A, RPS23, RXFP2, SH3GL1, SPRY2, TP53RK, ZFPM2

Column: NIHMS1554664-supplement-Sup_DataSet_5.xlsx-GO_MS-Unnamed_258
Caption: top of the list by performing an incremental enrichment analysis (Methods, see Supplementary Data 4–**5**)  Supplementary Data 5 Gene ontologies of brain disorder risk genes based on cMAGMA
Genes (16): BMAL1, CD2BP2, DYNC1I1, E2F7, EPHA2, FNTA, GATA6, GTF2F2, IFITM3, KRT8, MOS, MRPS5, NANOS3, RPS27A, SNCA, SPDYE1

Column: NIHMS1554664-supplement-Sup_DataSet_5.xlsx-GO_MS-Unnamed_259
Caption: top of the list by performing an incremental enrichment analysis (Methods, see Supplementary Data 4–**5**)  Supplementary Data 5 Gene ontologies of brain disorder risk genes based on cMAGMA
Genes (17): APP, ATF5, ATG3, BRD7, CISD2, EIF4A3, FSHR, GRK2, HSPG2, MICAL2, PTPN9, RAC1, SECISBP2, SOD1, SRSF10, SYNJ1, UBXN4

Column: NIHMS1554664-supplement-Sup_DataSet_5.xlsx-GO_MS-Unnamed_260
Caption: top of the list by performing an incremental enrichment analysis (Methods, see Supplementary Data 4–**5**)  Supplementary Data 5 Gene ontologies of brain disorder risk genes based on cMAGMA
Genes (17): ADCK5, APP, CCDC8, COPS2, HMX2, INSR, NANOS2, NDUFS6, RGS14, RPS8, RUBCN, SLC39A3, SNX27, SPOPL, SRSF1, TEX15, TPPP3

Column: NIHMS1554664-supplement-Sup_DataSet_5.xlsx-GO_MS-Unnamed_261
Caption: top of the list by performing an incremental enrichment analysis (Methods, see Supplementary Data 4–**5**)  Supplementary Data 5 Gene ontologies of brain disorder risk genes based on cMAGMA
Genes (16): AKT1, ATG12, CALM3, CATSPERB, CISD2, CTSK, JUNB, KLHL8, MAP3K11, MTF2, MYO7B, NANOS1, NANP, PCBD1, SF3B3, TBR1

Column: NIHMS1554664-supplement-Sup_DataSet_5.xlsx-GO_MS-Unnamed_262
Caption: top of the list by performing an incremental enrichment analysis (Methods, see Supplementary Data 4–**5**)  Supplementary Data 5 Gene ontologies of brain disorder risk genes based on cMAGMA
Genes (17): CCNB1, DCAF6, EPHA2, FAM161A, GATA4, KCNH1, KRT19, LIX1, MTFR2, PCNT, PFKFB3, PLK3, PRPF40A, RNF175, RPL14, SLC6A3, TAF10

Column: NIHMS1554664-supplement-Sup_DataSet_5.xlsx-GO_MS-Unnamed_263
Caption: top of the list by performing an incremental enrichment analysis (Methods, see Supplementary Data 4–**5**)  Supplementary Data 5 Gene ontologies of brain disorder risk genes based on cMAGMA
Genes (17): ATG12, BCL2L1, CARM1, CDK9, DYNLT1, GABARAP, NECTIN4, NKD2, PCBP2, PELI3, PLK4, PNRC2, PPM1D, PRKCB, RAB13, RUSC1, SPIRE1

Column: NIHMS1554664-supplement-Sup_DataSet_5.xlsx-GO_MS-Unnamed_264
Caption: top of the list by performing an incremental enrichment analysis (Methods, see Supplementary Data 4–**5**)  Supplementary Data 5 Gene ontologies of brain disorder risk genes based on cMAGMA
Genes (17): ARL8A, BARHL2, BCL10, BPTF, BRSK2, CAMTA1, CDK5RAP2, DDX42, NAB2, NDUFB9, PIWIL4, PRUNE1, RACGAP1, RPS26, SCUBE3, SKP2, TTLL6

Column: NIHMS1554664-supplement-Sup_DataSet_5.xlsx-GO_MS-Unnamed_265
Caption: top of the list by performing an incremental enrichment analysis (Methods, see Supplementary Data 4–**5**)  Supplementary Data 5 Gene ontologies of brain disorder risk genes based on cMAGMA
Genes (17): ATR, CCN1, CD3D, CDKN2A, CHMP7, CYCS, ID4, KIF5B, KLHL21, MAEL, PIP5K1A, PUM1, RHOB, RNF145, RPL37A, RPS6, UBL5

Column: NIHMS1554664-supplement-Sup_DataSet_5.xlsx-GO_MS-Unnamed_266
Caption: top of the list by performing an incremental enrichment analysis (Methods, see Supplementary Data 4–**5**)  Supplementary Data 5 Gene ontologies of brain disorder risk genes based on cMAGMA
Genes (17): ADAM15, ARRB1, CEBPB, CRABP2, KIF26B, LIME1, LMO4, MRPS28, NFKBID, PDIK1L, PHC2, RCAN2, RMND5B, RPL12, RPS27A, SURF1, TPPP

Column: NIHMS1554664-supplement-Sup_DataSet_5.xlsx-GO_MS-Unnamed_267
Caption: top of the list by performing an incremental enrichment analysis (Methods, see Supplementary Data 4–**5**)  Supplementary Data 5 Gene ontologies of brain disorder risk genes based on cMAGMA
Genes (17): ADAM10, AGO4, CCNE2, CDKN2A, CYP7B1, DISC1, DUSP10, GPR161, KLHL3, MIGA2, PPIL3, PPP1CA, RAB5A, RCOR2, RPL23A, S100A7, TBCA

Column: NIHMS1554664-supplement-Sup_DataSet_5.xlsx-GO_MS-Unnamed_268
Caption: top of the list by performing an incremental enrichment analysis (Methods, see Supplementary Data 4–**5**)  Supplementary Data 5 Gene ontologies of brain disorder risk genes based on cMAGMA
Genes (17): ADAM15, ARF1, ARNT, CTNNB1, HOOK1, ISY1, KIF11, MAP6, MRRF, PPRC1, RARG, RNF44, RPS6KB2, SSH3, TEKT4, TMEM108, YTHDF2

Column: NIHMS1554664-supplement-Sup_DataSet_5.xlsx-GO_MS-Unnamed_269
Caption: top of the list by performing an incremental enrichment analysis (Methods, see Supplementary Data 4–**5**)  Supplementary Data 5 Gene ontologies of brain disorder risk genes based on cMAGMA
Genes (16): CIRSR, CLK2, ETNK2, GNA12, HORMAD1, IMMP1L, MRPL49, NUDT16, OSBPL11, PBXIP1, PDP2, PRNP, RHOB, SF1, SP3, TUT4

Column: NIHMS1554664-supplement-Sup_DataSet_5.xlsx-GO_MS-Unnamed_270
Caption: top of the list by performing an incremental enrichment analysis (Methods, see Supplementary Data 4–**5**)  Supplementary Data 5 Gene ontologies of brain disorder risk genes based on cMAGMA
Genes (17): CCT3, CLOCK, DAG1, E2F6, FEZ1, ITGAV, MAP3K19, MARCHF1, MMP3, NPHP1, PPP1R3B, SKIC3, SLC4A10, STH, STOX2, TLK2, VASH2

Column: NIHMS1554664-supplement-Sup_DataSet_5.xlsx-GO_MS-Unnamed_271
Caption: top of the list by performing an incremental enrichment analysis (Methods, see Supplementary Data 4–**5**)  Supplementary Data 5 Gene ontologies of brain disorder risk genes based on cMAGMA
Genes (16): ATF5, CIMAP3, CLASP2, CPNE9, DZIP1, ERLIN2, FBLN7, FGD2, MAPK8IP3, PPP1R14B, RPL10A, SLC39A1, STAT5B, TIMM8B, TWF1, ULK1

Column: NIHMS1554664-supplement-Sup_DataSet_5.xlsx-GO_MS-Unnamed_272
Caption: top of the list by performing an incremental enrichment analysis (Methods, see Supplementary Data 4–**5**)  Supplementary Data 5 Gene ontologies of brain disorder risk genes based on cMAGMA
Genes (16): CDKN2A, CLRN1, CLVS2, CNOT7, EPS8, GJA10, GOLGA4, LEP, LIMD1, MYO1H, NDUFC2, NIM1K, PHOSPHO1, SIN3A, TDG, WNT9A

Column: NIHMS1554664-supplement-Sup_DataSet_5.xlsx-GO_MS-Unnamed_273
Caption: top of the list by performing an incremental enrichment analysis (Methods, see Supplementary Data 4–**5**)  Supplementary Data 5 Gene ontologies of brain disorder risk genes based on cMAGMA
Genes (17): ACVRL1, ADAM8, B4GALNT1, CKAP5, EGFR, ETNK2, FBXO10, FMC1-LUC7L2, FZD4, HASPIN, KIF15, MTOR, NUBPL, PHLDB2, SLIT2, UBXN2A, ZFPM2

Column: NIHMS1554664-supplement-Sup_DataSet_5.xlsx-GO_MS-Unnamed_274
Caption: top of the list by performing an incremental enrichment analysis (Methods, see Supplementary Data 4–**5**)  Supplementary Data 5 Gene ontologies of brain disorder risk genes based on cMAGMA
Genes (16): CHMP7, EPG5, FAM20C, GPR149, JAKMIP2, LPP, MAP3K12, MAP9, OSR1, PLAC8, PPM1E, SLC25A4, SMG5, TSGA10, UBC, VGLL2

Column: NIHMS1554664-supplement-Sup_DataSet_5.xlsx-GO_MS-Unnamed_275
Caption: top of the list by performing an incremental enrichment analysis (Methods, see Supplementary Data 4–**5**)  Supplementary Data 5 Gene ontologies of brain disorder risk genes based on cMAGMA
Genes (16): ABTB3, BAG3, CAMK2D, CLK3, CTDSP2, EPHA5, FOSL1, GDF7, GIGYF2, MYCBPAP, MYO1D, PLEKHH2, SHROOM1, SLC26A7, TADA3, WARS1

Column: NIHMS1554664-supplement-Sup_DataSet_5.xlsx-GO_MS-Unnamed_276
Caption: top of the list by performing an incremental enrichment analysis (Methods, see Supplementary Data 4–**5**)  Supplementary Data 5 Gene ontologies of brain disorder risk genes based on cMAGMA
Genes (16): ATP5F1A, ATP6V0D2, BRIP1, CDK5R1, CSNK1A1L, DLX1, IQGAP1, JUNB, KIF6, NUPR1, PELO, PTPN2, RNF144A, RNPS1, RPS3A, SFRP2

Column: NIHMS1554664-supplement-Sup_DataSet_5.xlsx-GO_MS-Unnamed_277
Caption: top of the list by performing an incremental enrichment analysis (Methods, see Supplementary Data 4–**5**)  Supplementary Data 5 Gene ontologies of brain disorder risk genes based on cMAGMA
Genes (16): ARHGAP26, ASXL1, BCL2L11, CDK5, CETN1, CTDNEP1, DMRTA1, FBXO4, IGFBP1, PAK2, PARN, RETREG1, SFRP2, SKIL, SLC39A4, TRIM71

Column: NIHMS1554664-supplement-Sup_DataSet_5.xlsx-GO_MS-Unnamed_278
Caption: top of the list by performing an incremental enrichment analysis (Methods, see Supplementary Data 4–**5**)  Supplementary Data 5 Gene ontologies of brain disorder risk genes based on cMAGMA
Genes (16): BOK, CACUL1, G3BP1, KIF27, MAPK15, MARVELD3, MYO1D, NCAPG2, NTRK2, PID1, PPP1R42, PRKCA, RPL7L1, RPS29, WDR33, ZNF274

Column: NIHMS1554664-supplement-Sup_DataSet_5.xlsx-GO_MS-Unnamed_279
Caption: top of the list by performing an incremental enrichment analysis (Methods, see Supplementary Data 4–**5**)  Supplementary Data 5 Gene ontologies of brain disorder risk genes based on cMAGMA
Genes (16): ANKLE2, ARK2N, BASP1, GNA12, HDAC3, KSR1, LAMTOR1, LMTK1, ODF2, PPP2R2A, RCC2, REEP3, RSPO2, SDHAF4, TBC1D32, WNT3A

Column: NIHMS1554664-supplement-Sup_DataSet_5.xlsx-GO_MS-Unnamed_280
Caption: top of the list by performing an incremental enrichment analysis (Methods, see Supplementary Data 4–**5**)  Supplementary Data 5 Gene ontologies of brain disorder risk genes based on cMAGMA
Genes (16): ADM, ATP5MC3, CCSAP, EGFR, GBA1, ID4, IRX5, PRKAG1, RSPO3, SKA3, SLC2A8, TOM1L1, TPPP2, UBA52, USP12, VPS51

Column: NIHMS1554664-supplement-Sup_DataSet_5.xlsx-GO_MS-Unnamed_281
Caption: top of the list by performing an incremental enrichment analysis (Methods, see Supplementary Data 4–**5**)  Supplementary Data 5 Gene ontologies of brain disorder risk genes based on cMAGMA
Genes (16): CCDC66, CELF1, CTSV, CXADR, DAB2, EML5, EXOSC6, GNA12, KAT5, LIMK2, MRPL39, PPP1R42, RPL7, TOB1, UBC, UMODL1

Column: NIHMS1554664-supplement-Sup_DataSet_5.xlsx-GO_MS-Unnamed_282
Caption: top of the list by performing an incremental enrichment analysis (Methods, see Supplementary Data 4–**5**)  Supplementary Data 5 Gene ontologies of brain disorder risk genes based on cMAGMA
Genes (16): ABRAXAS2, ADAMTS5, ANAPC1, ATP5PF, DMRT1, FERD3L, GRB2, JUP, MAP6D1, NT5DC1, RIPK4, RPL41, RPL7A, SKAP1, TENM4, VTI1A

Column: NIHMS1554664-supplement-Sup_DataSet_5.xlsx-GO_MS-Unnamed_283
Caption: top of the list by performing an incremental enrichment analysis (Methods, see Supplementary Data 4–**5**)  Supplementary Data 5 Gene ontologies of brain disorder risk genes based on cMAGMA
Genes (16): CHEK2, CLTC, CSRNP3, EGFR, GABPA, NOTCH1, OXA1L, PAK1, PATL2, PSAPL1, RMND5A, RNF144A, SETD2, SPACA9, SPAG8, ZHX3

Column: NIHMS1554664-supplement-Sup_DataSet_5.xlsx-GO_MS-Unnamed_284
Caption: top of the list by performing an incremental enrichment analysis (Methods, see Supplementary Data 4–**5**)  Supplementary Data 5 Gene ontologies of brain disorder risk genes based on cMAGMA
Genes (16): CEP295, DRAP1, FES, FLCN, GATA6, ITGB1, KNL1, MMP16, NCAPG2, NRBP2, PPP1R27, RPS28, RSU1, TMEM163, TRIP12, ZFP42

Column: NIHMS1554664-supplement-Sup_DataSet_5.xlsx-GO_MS-Unnamed_285
Caption: top of the list by performing an incremental enrichment analysis (Methods, see Supplementary Data 4–**5**)  Supplementary Data 5 Gene ontologies of brain disorder risk genes based on cMAGMA
Genes (16): ARRB2, CAV3, CDK10, CEP57, GATA2, GINS4, LCK, MCOLN2, MMP14, NR2F1, OXA1L, PAQR5, PARD3, PCDH15, SLFN14, UCHL1

Column: NIHMS1554664-supplement-Sup_DataSet_5.xlsx-GO_MS-Unnamed_286
Caption: top of the list by performing an incremental enrichment analysis (Methods, see Supplementary Data 4–**5**)  Supplementary Data 5 Gene ontologies of brain disorder risk genes based on cMAGMA
Genes (15): ABCA5, ACP7, ALOX15B, ARHGDIA, ARID5B, BCL2L10, CCT2, FZD1, LIN7C, LONRF1, MAPK11, NDUFAF6, PRDM14, RUVBL1, SKA2

Column: NIHMS1554664-supplement-Sup_DataSet_5.xlsx-GO_MS-Unnamed_287
Caption: top of the list by performing an incremental enrichment analysis (Methods, see Supplementary Data 4–**5**)  Supplementary Data 5 Gene ontologies of brain disorder risk genes based on cMAGMA
Genes (16): BASP1, BRDT, BUB3, CCNB2, CLMP, CNOT12, CRB2, LATS2, MAPK4, NDN, NRIP1, PRKG1, PTP4A2, RPL17, UQCRB, WNT3A

Column: NIHMS1554664-supplement-Sup_DataSet_5.xlsx-GO_MS-Unnamed_288
Caption: top of the list by performing an incremental enrichment analysis (Methods, see Supplementary Data 4–**5**)  Supplementary Data 5 Gene ontologies of brain disorder risk genes based on cMAGMA
Genes (15): ACTR1A, CAPN5, CEP57L1, DRD3, DUSP8, ELOC, GRB7, GRK1, LY96, NDEL1, NR2C2, SETD2, SUPV3L1, WIPI2, ZEB1

Column: NIHMS1554664-supplement-Sup_DataSet_5.xlsx-GO_MS-Unnamed_289
Caption: top of the list by performing an incremental enrichment analysis (Methods, see Supplementary Data 4–**5**)  Supplementary Data 5 Gene ontologies of brain disorder risk genes based on cMAGMA
Genes (15): ADM, BAG4, BCR, CDCA2, MNS1, MRPL17, MX2, PAK1, PHLDA2, PLK1, POU4F2, PSMA8, RABGEF1, SIK1, TBL1XR1

Column: NIHMS1554664-supplement-Sup_DataSet_5.xlsx-GO_MS-Unnamed_290
Caption: top of the list by performing an incremental enrichment analysis (Methods, see Supplementary Data 4–**5**)  Supplementary Data 5 Gene ontologies of brain disorder risk genes based on cMAGMA
Genes (15): AKT1, BMPR1B, CELF1, CHRM5, EPHB1, HYOU1, JUN, MAP1A, MAPK12, MPV17L, PDE4B, PINK1, PLAG1, USP43, WWC2

Column: NIHMS1554664-supplement-Sup_DataSet_5.xlsx-GO_MS-Unnamed_291
Caption: top of the list by performing an incremental enrichment analysis (Methods, see Supplementary Data 4–**5**)  Supplementary Data 5 Gene ontologies of brain disorder risk genes based on cMAGMA
Genes (15): CBLC, DMTN, ESAM, FAM110C, GJA1, MAPRE2, MX1, NOG, NT5C1B, PDE5A, PIP4P2, SBK1, SOX12, TBX6, USP25

Column: NIHMS1554664-supplement-Sup_DataSet_5.xlsx-GO_MS-Unnamed_292
Caption: top of the list by performing an incremental enrichment analysis (Methods, see Supplementary Data 4–**5**)  Supplementary Data 5 Gene ontologies of brain disorder risk genes based on cMAGMA
Genes (15): ADAMTS4, ASCL2, BCL10, ETV6, GAS2L1, GOLGA2, HHEX, INPP5J, ITGB1, MPP7, PI4K2A, RNF20, STK40, WIPI2, ZNF366

Column: NIHMS1554664-supplement-Sup_DataSet_5.xlsx-GO_MS-Unnamed_293
Caption: top of the list by performing an incremental enrichment analysis (Methods, see Supplementary Data 4–**5**)  Supplementary Data 5 Gene ontologies of brain disorder risk genes based on cMAGMA
Genes (15): BCL2L11, FOXL2, ITGB1, KATNAL2, LATS2, LGR5, MRPL17, MRTFB, PIK3R4, PRKN, STRIP1, SYNJ1, TAF7, VPS37A, ZFYVE27

Column: NIHMS1554664-supplement-Sup_DataSet_5.xlsx-GO_MS-Unnamed_294
Caption: top of the list by performing an incremental enrichment analysis (Methods, see Supplementary Data 4–**5**)  Supplementary Data 5 Gene ontologies of brain disorder risk genes based on cMAGMA
Genes (15): ATP1B1, CD226, GRIA1, IMPACT, MRPL10, NEK5, PINK1, PPP1CC, RAD51D, SEC24D, SLIT3, STIM1, SYCP3, USP16, ZBTB18

Column: NIHMS1554664-supplement-Sup_DataSet_5.xlsx-GO_MS-Unnamed_295
Caption: top of the list by performing an incremental enrichment analysis (Methods, see Supplementary Data 4–**5**)  Supplementary Data 5 Gene ontologies of brain disorder risk genes based on cMAGMA
Genes (15): AGBL4, CENPU, CHP1, CIITA, DIXDC1, DUSP10, FZD7, NDUFS2, NTAN1, PELI1, SCUBE1, SOCS3, TARBP2, TUBA1A, WNT7A

Column: NIHMS1554664-supplement-Sup_DataSet_5.xlsx-GO_MS-Unnamed_296
Caption: top of the list by performing an incremental enrichment analysis (Methods, see Supplementary Data 4–**5**)  Supplementary Data 5 Gene ontologies of brain disorder risk genes based on cMAGMA
Genes (15): DHH, DLG5, HK2, IMMP2L, JTB, KIF18B, KLHL40, MAP3K5, RBM46, RRAGA, SEMA4D, SERTAD2, TOMM40L, TUBA1C, ZFYVE27

Column: NIHMS1554664-supplement-Sup_DataSet_5.xlsx-GO_MS-Unnamed_297
Caption: top of the list by performing an incremental enrichment analysis (Methods, see Supplementary Data 4–**5**)  Supplementary Data 5 Gene ontologies of brain disorder risk genes based on cMAGMA
Genes (15): BRCA2, CARMIL2, CCAR2, CITED4, DUSP28, FZD7, GJA1, IRAK4, KATNA1, NCKAP5L, RAB13, RNF111, TWF1, VPS37A, WT1

Column: NIHMS1554664-supplement-Sup_DataSet_5.xlsx-GO_MS-Unnamed_298
Caption: top of the list by performing an incremental enrichment analysis (Methods, see Supplementary Data 4–**5**)  Supplementary Data 5 Gene ontologies of brain disorder risk genes based on cMAGMA
Genes (15): ALX1, ATP5MC1, DFFA, DIAPH3, DUSP29, GPR61, GRK6, HHEX, KIF24, KIFC2, MAGI1, PARP1, ROBO2, TIAM1, UBXN11

Column: NIHMS1554664-supplement-Sup_DataSet_5.xlsx-GO_MS-Unnamed_299
Caption: top of the list by performing an incremental enrichment analysis (Methods, see Supplementary Data 4–**5**)  Supplementary Data 5 Gene ontologies of brain disorder risk genes based on cMAGMA
Genes (15): CDK2AP2, FRMD4A, GHRL, HK2, HSF1, MAPT, MED21, NRIP1, OSR1, PINK1, PTPRT, RPS6KL1, SPTBN4, SSTR1, VPS8

Column: NIHMS1554664-supplement-Sup_DataSet_5.xlsx-GO_MS-Unnamed_300
Caption: top of the list by performing an incremental enrichment analysis (Methods, see Supplementary Data 4–**5**)  Supplementary Data 5 Gene ontologies of brain disorder risk genes based on cMAGMA
Genes (15): ADAM17, BCL2L11, CALM2, CCAR2, CHP1, MC2R, NPM1, NRG1, PIM3, PTPN1, TAOK1, TEKT1, THEM4, TSSK4, ZFYVE9

Column: NIHMS1554664-supplement-Sup_DataSet_5.xlsx-GO_MS-Unnamed_301
Caption: top of the list by performing an incremental enrichment analysis (Methods, see Supplementary Data 4–**5**)  Supplementary Data 5 Gene ontologies of brain disorder risk genes based on cMAGMA
Genes (15): ARL4C, AUTS2, BBS4, CHCHD6, DEDD2, DST, FBXW5, HID1, MRTFA, PTPRR, RUVBL2, STEAP2, STK39, TPRKB, ZFP36L1

Column: NIHMS1554664-supplement-Sup_DataSet_5.xlsx-GO_MS-Unnamed_302
Caption: top of the list by performing an incremental enrichment analysis (Methods, see Supplementary Data 4–**5**)  Supplementary Data 5 Gene ontologies of brain disorder risk genes based on cMAGMA
Genes (15): ABHD2, ANGPT1, APPL1, ARL14EP, CALM3, HOOK3, JAKMIP3, MTOR, PPTC7, PTCH1, SETD3, STC1, STK11IP, UBE2Z, UBQLN4

Column: NIHMS1554664-supplement-Sup_DataSet_5.xlsx-GO_MS-Unnamed_303
Caption: top of the list by performing an incremental enrichment analysis (Methods, see Supplementary Data 4–**5**)  Supplementary Data 5 Gene ontologies of brain disorder risk genes based on cMAGMA
Genes (15): ALPK2, ANK2, FGFR4, GABPA, HTT, KIF5C, KLHL32, MITD1, PRMT2, SAXO2, SEPTIN12, SNF8, TADA1, TOB2, UBE2J2

Column: NIHMS1554664-supplement-Sup_DataSet_5.xlsx-GO_MS-Unnamed_304
Caption: top of the list by performing an incremental enrichment analysis (Methods, see Supplementary Data 4–**5**)  Supplementary Data 5 Gene ontologies of brain disorder risk genes based on cMAGMA
Genes (15): CCNA2, CD1D, FLCN, GJA1, GRK5, KMT5A, LRRK2, MYH6, NDUFV3, PARN, PSMD4, REEP4, RXRA, SPTBN4, SQSTM1

Column: NIHMS1554664-supplement-Sup_DataSet_5.xlsx-GO_MS-Unnamed_305
Caption: top of the list by performing an incremental enrichment analysis (Methods, see Supplementary Data 4–**5**)  Supplementary Data 5 Gene ontologies of brain disorder risk genes based on cMAGMA
Genes (15): BLOC1S2, CD1A, DPEP3, DVL3, DYNLRB2, HYAL3, MMP16, PIK3R1, PTPRK, SELENON, SFI1, SS18L1, TOP1, UBR1, VPS11

Column: NIHMS1554664-supplement-Sup_DataSet_5.xlsx-GO_MS-Unnamed_306
Caption: top of the list by performing an incremental enrichment analysis (Methods, see Supplementary Data 4–**5**)  Supplementary Data 5 Gene ontologies of brain disorder risk genes based on cMAGMA
Genes (15): ALX3, AMFR, CD1C, DAB2, DRAXIN, KIF19, LMNA, MAP3K3, PAM, PLCD1, POU3F2, SNTB2, SPATA22, STX5, STYX

Column: NIHMS1554664-supplement-Sup_DataSet_5.xlsx-GO_MS-Unnamed_307
Caption: top of the list by performing an incremental enrichment analysis (Methods, see Supplementary Data 4–**5**)  Supplementary Data 5 Gene ontologies of brain disorder risk genes based on cMAGMA
Genes (15): BMPR2, CD1B, CD96, DDR2, EPOR, MUC1, MYO18A, NODAL, NUDT16, PDPN, ROR2, SQSTM1, TAF4B, TNIP1, UBE2J2

Column: NIHMS1554664-supplement-Sup_DataSet_5.xlsx-GO_MS-Unnamed_308
Caption: top of the list by performing an incremental enrichment analysis (Methods, see Supplementary Data 4–**5**)  Supplementary Data 5 Gene ontologies of brain disorder risk genes based on cMAGMA
Genes (15): CDKL4, EGFR, MTOR, MYO6, RGS14, SELENON, SNF8, SSBP3, THY1, TLR5, TRIM58, VANGL2, VPS28, WWOX, ZMYND15

Column: NIHMS1554664-supplement-Sup_DataSet_5.xlsx-GO_MS-Unnamed_309
Caption: top of the list by performing an incremental enrichment analysis (Methods, see Supplementary Data 4–**5**)  Supplementary Data 5 Gene ontologies of brain disorder risk genes based on cMAGMA
Genes (15): ATP6V0D1, BCL9L, CEP131, DCXR, DDR2, EPHA1, FLVCR1, HTT, MMP14, OMA1, PGM5, SQSTM1, STYXL2, TSSK2, ZP3
